Paper: PMC13720051
Gene lists read by software from the paper's tables and supplementary files (Rummagene). Names were converted to human gene symbols, whatever the organism studied; row order is not kept.

Column: 41419_2026_9134_MOESM1_ESM.docx-2-Antibody
Genes (27): AURKA, BBC3, BCL2L12, CDK1, CDK10, CDK12, CDK13, CDK2, CDK3, CDK4, CDK5, CDK6, CDK7, CDK9, FOSL2, MDM2, MDM4, MYC, ORAI1, PTBP1, RUNX1, SMC1A, SMC3, SOX9, TCEAL1, WEE1, ZEB1

Column: 41419_2026_9134_MOESM2_ESM.xlsx-qPCR_sFig2C-Unnamed_6
Genes (6): CDK1, CDK12, CDK2, CDK3, CDK6, CDK7
